Paper: PMC9950661
Gene lists read by software from the paper's tables and supplementary files (Rummagene). Names were converted to human gene symbols, whatever the organism studied; row order is not kept.

Column: mmc1.xlsx-S2_Table-Unnamed_11
Caption: Supplementary Tables S1–S23
Genes (6): C5, C6, C4A, C7, C3, C2
